Paper: PMC6721478
Gene lists read by software from the paper's tables and supplementary files (Rummagene). Names were converted to human gene symbols, whatever the organism studied; row order is not kept.

Column: cancers-11-01178.nxml--Gene_Protein_lncRNA_miRNA
Caption: prevent tumor growth and metastasis. These target genes are promising candidates for therapeutic approaches. **Table 3**  Differentially expressed genes and RNAs in different cancer types and their target pathways are shown belowARHGAP15ARHGAP17CMTM5GSTP1hnRNP A2/B1LRH-1FBXO22UBR5PSMD2FXR1MAPKAPK5-AS1miR-345-5pmiR-93miR-95-3p
Genes (7): ARHGAP15 ARHGAP17 CMTM5 FBXO22 GSTP1 PSMD2 UBR5
